Paper: PMC11292195
Gene lists read by software from the paper's tables and supplementary files (Rummagene). Names were converted to human gene symbols, whatever the organism studied; row order is not kept.

Column: ccr-23-3960_supplementary_table_s2_suppst2.xlsx-Sheet1-Supplementary_Table_S2_Matrisome_and_adhesome_cluster_membership
Genes (302): CTSH, MFAP4, VWA5A, MFGE8, LUM, GRB2, CSRP1, FBLN5, LOX, SERPINF1, NID1, ENG, SORBS3, FGG, ITGA6, TES, MFAP5, MFAP1, LIMS1, P4HA2, ASPN, LTBP1, S100A6, IGFBP3, PTPN12, EMILIN2, PFN1, CRKL, S100A10, F13A1, MMP2, PTPN1, TNS1, LRG1, HRG, CORO1B, SRPX2, ITGB3, F9, SBSPON, TRIP6, ACAN, ANXA3, F10, COL14A1, FSTL1, CFL1, CTSB, MMP9, LTBP2, ITIH3, PRKACA, CTSD, THSD4, IGFBP5, PLG, GPC1, PARVA, LRP1, KNG1, COL16A1, STAT3, SERPINF2, COL5A2, ITIH4, TIMP2, LAMC1, HAPLN3, ITGA3, FN1, SERPINB9, SERPINA5, SERPINB6, FGL2, ANXA1, PLAUR, S100A9, DCN, COL12A1, COL5A1, LTBP4, MMP14, PLOD2, VCAN, MYH9, C1QB, LAMB1, SERPINA4, TIMP1, SLC3A2, CSPG4, SFRP4, ACTN1, PRSS1, COL2A1, HCFC1, SERPINC1, CAPN1, S100A4, VASP, IGFALS, DPT, CRELD2, COL18A1, S100A16, COL6A1, SYNM, MACF1, FMOD, SPARC, SHC1, SERPIND1, LGALS1, FGB, RHOA, PLXDC2, CTSC, CD47, SVIL, CTSZ, ABI3BP, VIM, CSTB, LYN, CLEC3B, ARHGEF2, PLOD3, HSPB1, PABPC1, TINAGL1, ITGB2, HSPA2, ITGAV, LAMA5, THY1, THBS3, THBS4, SH3KBP1, PTPN11, MAPK1, ANGPTL2, PXN, S100A8, SPARCL1, CPN2, ADAMTSL4, AGT, SERPINB8, LGALS3, FBLN2, LPP, FBN2, COL5A3, ANXA5, LAMA4, FGA, DNM2, THBS1, TNXB, ELMO1, SERPINA7, COL15A1, PLCG1, MARCKS, OSTF1, HSPG2, PTPN6, SRC, CSTA, FBLN1, BGN, HPX, CALR, OGN, RDX, PODN, PLXNB2, ECM1, AGRN, CTSA, SERPINH1, PTK2, NCK2, CAV1, CTTN, EFEMP1, CTSG, NID2, ANXA2, PPP2CA, FERMT3, ITGA5, PLEC, LDB3, A2M, SERPINA3, CTSK, ZYX, COL3A1, ITGAM, LMAN1, S100A13, CTSS, TGM2, ACTB, THBS2, EMILIN1, ARHGEF6, P4HA1, FHL2, IGFBP7, CLEC11A, COL11A1, SDCBP, ANXA4, FBLIM1, COMP, SIRPA, MATN2, ITGB5, F12, PRELP, FERMT2, SERPINA6, EFEMP2, CSK, ARPC2, VTN, PCOLCE, AEBP1, FBN1, ANXA11, AKT1, CRK, TNC, PPM1F, COL6A2, COL1A2, SERPING1, TLN1, AMBP, TGFB1I1, EZR, ITGA1, COL4A1, CRLF3, VWA1, VCL, NEXN, ABI1, CTSL, SORBS2, FLNA, PALLD, GPC4, ITGA7, POSTN, IL16, MDK, ENAH, S100A11, KTN1, ITIH2, PAK1, ITGB1, HAX1, C1QC, ILKAP, GIT2, CD109, ANXA7, INPPL1, GPC6, CST3, MFAP2, SERPINB1, PXDN, RAVER1, COLEC12, LASP1, F2, ARHGEF7, COL6A3, SERPINA1, RAC1, COL1A1, ITIH1, SORBS1, COL4A2, TGFBI, FABP3, MXRA5, ANXA6, NRP1, VWF, CTHRC1, MSN, LAMB2, CAPN2, PLOD1, HTRA1, ILK
